Gene lists read by software from the paper's tables and supplementary files (Rummagene). Names were converted to human gene symbols, whatever the organism studied; row order is not kept.

Genes (15): THADA DAB2IP ANO7 HERC2 PDLIM5 MSMB LSAMP TERT EHBP1 LDAH ARVCF EEFSEC KLK3 RASA1 TNFSF10
Column: 41391_2021_378_MOESM1_ESM.docx-2-Gene
Caption: Altogether, we identified **1**  Supplementary material

Paper: PMC8616752
